Gene lists read by software from the paper's tables and supplementary files (Rummagene). Names were converted to human gene symbols, whatever the organism studied; row order is not kept.

Genes (683): LATS2, SIK2, ITPK1, TRIB3, DOLK, FN3K, CKMT1A, IP6K2, THAP12, CSNK1A1, TK2, MAPK6, IMPG1, XYLB, EPHB2, DGKH, STK3, FGFR3, KNDC1, IP6K1, TTK, BRD3, DYRK1A, PIK3CA, CALM3, MAPKAPK5, TRIM33, PKN2, DGKB, AGK, SLK, DGKK, IRAK4, STK40, SBK1, PRKAR2B, PPIP5K1, CSNK1G2, MADD, MAP3K9, DCLK3, EPHA1, EPHB1, PRKX, PDK2, CAMKK2, MAP2K5, PHKG2, PI4K2A, ROCK2, MAP4K4, MAP3K5, PLK3, TRPM7, PAK4, TRIM28, CDK14, BRD4, OXSR1, PRKCG, NME6, ALPK2, AK4, NTRK2, CDK7, DGKG, EGFR, RIPK2, PIKFYVE, BRSK2, CAMK1G, STK31, NEK6, MINK1, EIF2AK2, SPHK2, MYLK3, DGKZ, UHMK1, FGFR4, MAST2, PTK2B, PIM2, GCK, GRK2, RFK, PHKB, MTOR, CAMKV, DGKQ, YES1, EPHA5, PBK, NDRG1, VRK1, BCR, CDC42BPB, PIK3C2B, BMX, MYO3B, DYRK1B, BMP2K, PIP5K1A, ACTR2, BRSK1, TAF1L, MVK, EPHA3, UCK1, TYK2, STK11, CDK5, PIP5K1B, SRPK1, TNK1, AK2, STK38L, PDIK1L, MOS, MAP2K7, PRPF4, CDK10, MAGI2, FASTKD2, PINK1, SCYL1, ROR1, RIOK1, TLK2, AK1, STK39, TP53RK, PFKM, PRKD3, STK25, BMPR2, MAPK1, SYK, AK7, LATS1, BUB1, CDK6, MYT1, ILK, INSR, NUMBL, PKD2, RIOK2, STK24, LMTK3, FGGY, CDKL3, CDKL2, PIK3C3, LRRK2, TEC, MAP4K3, PIP4K2A, MAGI3, NEK7, STK4, MKNK2, LMTK1, TTBK2, MAP2K2, HCK, WHR1, FER, BCKDK, LMTK2, TSSK4, WNK2, MAP3K10, PIK3R2, PIM3, AURKB, BRAF, GRK4, PRKCD, TWF2, MST1R, MAPK13, ULK4, CDK1, PDPK1, NTRK1, AURKA, TPK1, HUNK, PAK2, EEF2K, TSSK2, GNE, PLK5, ANKK1, MAPK4, FGFR2, TRRAP, CDK3, DSTYK, GUK1, PRKCQ, PDK3, PRKCI, SIK1, CDK11A, CAMK2D, ERBB2, NUAK2, RET, PRKAG2, UCK2, FASTK, RNASEL, PRKD2, PANK4, ERN2, DTYMK, PRKAB1, MAK, NPR2, IP6K3, ITPKC, ACVRL1, BMPR1B, MLKL, NUAK1, IGF1R, TEK, CKM, RAF1, NEK1, HK3, HIPK1, MAPKAPK3, NEK3, ULK3, PDK1, HSPB8, PRKACA, DYRK2, OSR1, VRK3, MARK2, VRK2, IKBKE, MAST1, CLUL1, MAP3K6, NEK9, PIP4K2B, ITPKA, RPS6KA6, FYN, ITK, UCKL1, FRK, GRK1, MAPK9, PRKCB, RPS6KA3, ZAP70, CSNK2A1, BRD2, AKT2, CAMK1D, CAMK4, PGK1, STK33, STK10, DDR2, CLK4, CDK11B, DAPK1, PRKD1, LIMK2, GALK2, DCAKD, MYLK, PRKCA, CDK15, MAST3, CMPK2, CDK13, EPHB4, CDK19, GLYCTK, DGKE, TAOK3, CASK, PKDCC, PAK1, CLK1, MERTK, CDK4, PAK5, ARAF, TTN, TBCK, SPEG, CKB, PRKCH, CDKL1, CSNK2A2, SPHK1, PSKH2, PIK3R6, GSK3B, TRIM24, MOK, BLK, KSR1, TNIK, SRPK3, TESK1, ROCK1, RIOK3, NEK10, PRKDC, CKMT2, CSNK1G3, NRBP2, TRIO, HASPIN, NME4, PRP4K, PANK3, FLT1, TKFC, MAP4K1, IPPK, WNK3, RIPK3, PIK3R4, PRKACB, TRIB2, NRK, CAMK1, PHKG1, EPHA6, PRKG2, MAP2K6, MAPK11, CDKL4, CHEK1, NADK, NEK11, CLK2, DCK, ATR, EPHA8, SGK3, KDR, IRAK1, PXK, CHEK2, TSSK6, ALK, PRKAB2, CDK9, MAP4K5, DCLK2, TYRO3, CHKA, AK5, AKT3, PFKL, PNKP, PRKAR1A, LRGUK, HK2, GRK5, FES, PGK2, LTK, PRKCZ, CSNK1A1L, INSRR, PI4KB, EPHB3, PI4K2B, DMPK, PHKA1, MAP3K7, ROR2, CAMK2G, TRPM6, TXK, ABL2, ERN1, WEE1, MAPK15, TNK2, TWF1, MAP3K15, MARK1, IRAK3, NAGK, AMHR2, MUSK, MELK, AAK1, MAP3K12, PEAK1, TIE1, PKN3, SCYL2, NR4A3, CAMK2A, FLT3, ADCK5, MARK3, FASTKD5, RPS6KB1, LRRK1, DCLK1, PSTK, CDK18, LYN, CALM2, NEK8, MAP3K4, CDKL5, CHKB, PTK2, PIK3R1, ITPKB, PDGFRA, ADCK1, PIK3AP1, MAPK14, MYO3A, MAP3K14, PIP4K2C, TRIB1, SCYL3, PFKFB2, GK2, MAP3K8, SRC, CSK, ADCK2, PKMYT1, NLK, ETNK1, ULK2, PHKA2, GRK7, MKNK1, CSNK1G1, TBK1, TLK1, NME3, MAP3K13, STK32B, NAXD, SRM, IPMK, CLK3, ACVR2A, ACVR2B, DGKI, PAK3, FGR, ETNK2, TESK2, STRADA, STK36, JAK3, PKN1, STK35, MAPK7, CAMKK1, GUCY2C, GAK, MAP2K4, MAGI1, LCK, KIT, CERK, PRKAA2, PAK6, TAOK2, ABL1, CDK20, PKD1, CILK1, STK32A, DAPK2, SGK2, MYLK4, ACVR1, MAP4K2, PRKG1, MAPK10, MAST4, PRKACG, RPS6KA2, PKLR, MASTL, AK3, HIPK2, DAPK3, PRKRA, DGKA, NRBP1, DGKD, MAPKAPK2, HIPK3, TEX14, RYK, CDK8, ACVR1C, FLT4, CDK16, GKAP1, FGFR1, PLK4, FASTKD3, LIMK1, MAP3K2, PFKFB1, RPS6KA5, FASTKD1, EPHB6, CKS1B, GK, TSSK3, AURKC, MAP2K3, CALM1, BRDT, OBSCN, CSNK2B, COQ8A, HK1, ERBB4, PNCK, PIM1, PTK7, EPHA10, PTK6, AXL, EIF2AK3, JAK1, EPHA7, PIK3R3, PASK, PRKAG1, KALRN, CAMK2B, PIK3CD, PRKAA1, WNK1, ALPK1, SHPK, CKS2, PIK3CB, PFKFB3, ADK, MET, PSKH1, RIPK1, SNRK, FLT3LG, RPS6KA4, MAP3K11, CIT, HKDC1, PIP5K1C, PIK3CG, MARK4, MNAT1, NPR1, ERBB3, SMG1, NME1, RIPK4, PLAU, TTBK1, PRKAR1B, PIK3C2G, NME2, SRPK2, NEK5, TAOK1, GALK1, RBKS, RPS6KC1, PLK2, AK8, DYRK3, PIK3R5, STK17A, TGFBR1, DYRK4, RPS6KA1, PLK1, FCSK, TK1, MAPK12, GSK3A, STK16, FN3KRP, STYK1, TAF1, PANK1, PRKCE, AKT1, IKBKB, SBK2, CDC42BPA, EPHA4, CSNK1E, ULK1, SIK3, BTK, ROS1, BMPR1A, ACVR1B, STK32C, MAP3K3, PIK3C2A, COQ8B, NEK4, CDK17, RPS6KL1, CDC7, CSNK1D, TSSK1B, ATM, STK38, STK17B, CDK12, CDK2, MYLK2, SGK1, CKMT1B, PI4KA, WNK4, PANK2, PDXK, MATK, PFKFB4, GK5, MST1, DDR1, CSF1R, CDC42BPG, PDGFRB, EIF2AK4, JAK2, PRKAR2A, TGFBR2, HIPK4, PFKP, CMPK1, DGUOK, PMVK, EPHA2, PPIP5K2, KSR2, PDK4, SRMS, GRK3, TNNI3K, MAP2K1, STRADB, MAPK3, GRK6, CHUK, RPS6KB2, PRKAG3, NTRK3, NEK2, MAPK8, SLC67A1, ALPK3, WEE2, MAP3K1, BUB1B, EIF2AK1, IRAK2
Column: NIHMS778057-supplement-supp_table19.xlsx-CNA-Gene; NIHMS778057-supplement-supp_table19.xlsx-RNA-Gene; NIHMS778057-supplement-supp_table19.xlsx-Protein-Gene; NIHMS778057-supplement-supp_table19.xlsx-Phospho-site-Gene
Caption: expression levels of which were at least 1.5 interquartile ranges higher than the median (**Supplemental Table 19**)

Genes (178): ARAF, AAK1, DCK, ROCK2, CASC3, MAP3K3, MAP2K6, PRKD2, ULK3, SIK3, CDC42BPA, MAST2, PAK4, PI4K2B, PPFIA1, CILK1, PHKA1, KSR1, RPS6KA4, MAP4K4, PRKCD, OXSR1, TLK2, RAF1, PIK3C2B, MTSS1, PFKFB3, PI4KB, CDC42BPB, ANKRD17, TRPM7, NUFIP2, MAPK8, GAB2, MARK2, CDK18, PRKD1, PIK3C2A, PPIP5K1, PKN2, MAP3K1, TRIO, ITPKB, DGKZ, PRKD3, PHKA2, DCLK1, GRB7, RIPK3, MAP4K1, MAGI3, MAST3, CTTN, MAP4K2, PRKCI, PPIP5K2, PFKM, TOP2A, EGFR, COIL, MAGI1, KDM2A, PIK3R4, WNK2, PAK2, CDK16, PAK1, INPPL1, ITPKC, ERBB2, NEK9, PRKAR2A, MED1, BMP2K, PRKCH, HEATR6, C1orf198, CDK13, MADD, MKNK1, NADK, GIT1, ROCK1, EMSY, PRKAR2B, PTK2B, PIKFYVE, CSNK1A1, MAP2K4, TRIM24, GAK, WNK1, VRK3, TLK1, SLK, MAST4, OXR1, PEAK1, NUDT5, PI4K2A, ABL2, USP32, GSK3A, NEK1, CDK17, NES, MAPK13, MAP3K11, PHKB, TAOK2, MTOR, MYLK, MAP2K2, DYRK1A, CDK1, MAP3K2, CDK12, PAK6, HELZ, CAMK2G, RIOK2, RPS6KA3, STK10, BRD4, MYO18A, MASTL, ERBB3, ZBTB7B, CDC42BPG, NRBP1, SHANK2, MSL1, AKT1, RIPK1, PRKCA, MAPK3, MAP3K7, MINK1, PRKCQ, CDKL5, PIK3R2, CASKIN2, BRAF, PRKAR1A, TAOK1, CDK7, WEE1, SMG1, BCR, MAP4K5, CLNS1A, PLEC, PI4KA, RPS6KA1, NSD3, SRPK2, SCYL2, LATS1, CAMK2D, CAMKK2, NUMBL, CDK11A, PRKDC, ABL1, RSF1, CSNK1D, EIF2AK4, TRIM28, CSNK1E, PRP4K, MAPK14, CAMKK1, RPS6KC1, PDPK1, MARK3, PRKAG2, SCYL1, EPN3
Column: NIHMS778057-supplement-supp_table16.xlsx-RemMap_kinase-psite-kinase
Caption: one of the most highly connected kinases in this study (Extended Data Fig. 8b, **Supplementary Table 16**)

Genes (1483): FOXK1, STBD1, CALU, WDR37, KRT17, PDLIM1, PLG, ACACA, SYNJ1, CHMP2B, CRACR2A, PARP4, VPS51, BOD1L1, PML, PKP2, PRKCA, ACAP1, KRT80, NOLC1, TRIM28, AKAP9, BRD9, NHSL1, AAMDC, WRN, LLGL1, TRIP6, EIF4G1, ECT2, CSNK2A1, ARHGAP45, NDRG1, WAPL, AK1, CANT1, PRPF38A, HNRNPDL, APOA2, CAVIN3, ARHGEF17, SLC4A7, MAPK3, CCAR2, MIDEAS, KIF16B, CRIP2, KPNA2, NEXN, PEG10, SH3GL1, SERPINH1, DHX29, DLGAP4, RALGPS2, SYNPO, ARHGEF2, CCM2, PHRF1, GDAP1, LARP1, IMPDH2, SPECC1L, KANK1, NFIL3, DDI2, API5, SYNE1, MACF1, SMYD3, PCF11, STON2, IRF2BP1, TPX2, INCENP, DYNC1LI2, SRPK1, CLSPN, TRIM24, JUN, TCF12, NUMA1, SEPTIN4, USP43, EHBP1L1, CLEC16A, PLEKHF2, YWHAE, DMTN, RBM33, SH3BP4, BOLA1, C19orf33, SLC38A1, NCBP3, LRRC41, PHLDA2, LZTS1, SF3A3, FGA, ARVCF, ITPRID2, RER1, CTTN, MAGED2, SEC62, GPI, MED13L, PLEKHG3, NHSL3, ZYX, SLC4A1, CIRSR, GLYR1, DES, CTNND2, MBP, CTNNAL1, SMARCA1, MINDY1, IFIT5, RIPK2, MIA3, SLC9A1, MACIR, SPARCL1, ITPR2, IQCE, HID1, COL6A3, GOLPH3, SACK1B, KRT7, PKM, SOX10, CEP97, ZNF768, SORBS1, SHTN1, CFL1, IL16, SASH1, THRAP3, CCSAP, CCNK, MIS18BP1, YBX2, ERCC6L, WARS1, PLIN5, STIM1, LCOR, FAM110B, RCSD1, NOSTRIN, PPHLN1, MED26, CHAF1A, TP53, STK38, PCLAF, DTNA, FLNB, RBM25, PRP4K, NSD3, PPIP5K1, SLC66A2, PSTPIP1, NFRKB, HSP90AA1, RBBP5, ANKRD28, REPS2, PSMF1, FYN, EHD2, YBX1, AMPD2, PPP1R1A, HMOX1, LPP, TRERF1, SPTBN1, RAB11FIP5, PALM2AKAP2, MTSS2, ERBIN, BUB1B, TSC2, ARHGAP25, TRIM36, NES, MACC1, BANF1, PRRC2C, PLIN1, RPS6KB1, MCM4, PLEC, TGFB1I1, RRBP1, TBX3, SVIL, SLC39A6, STK36, SH2D3A, MFF, TFAP2A, TBC1D14, SSRP1, HNRNPAB, CAP1, TRIP12, EVPL, SASH3, PARP14, IRS1, CTPS1, BAIAP2, UBTF, DOCK10, SECISBP2, C2CD5, EIF4ENIF1, IGF2BP1, SPG11, SUCO, NCF2, UBAP1, RNPS1, AP3D1, MEPCE, DLC1, SLC43A2, LCP2, ERBB2, MAP1B, GTF3C2, CNN3, KIF4A, MPDZ, DOCK11, NUMBL, AKR7A2, YTHDF2, ILF3, CBX3, DCAF5, RAPH1, TOR1AIP1, RNF213, CAMK2D, MICAL1, PRKRA, MISP, OSBPL1A, CPNE3, PDAP1, TRIM33, FYB1, EIF5B, CAST, GEM, PREX1, HMGN5, B4GALNT3, AFTPH, ABI1, TCEAL1, ZC3HC1, FHIP1B, IWS1, NAV1, TK1, RIF1, PGAM1, BCAS1, KDM5A, PUM1, ARMCX3, ARAP3, ADGRL2, ZNF326, IRX5, RETREG1, MFSD6, ASCC2, GMPS, HOMER3, RPRD2, SPN, IGFBP3, ZKSCAN1, MACO1, CDC20, CTNNB1, NUP214, DTX3L, BCL2L14, DYNC1LI1, FTH1, MAP4, ALDH9A1, CPD, SRSF6, PHLDB2, ARHGAP15, KLC3, RASSF2, UBAP2L, TANC2, RPL12, ARPIN-AP3S2, NPY1R, HDGF, TPD52L2, VCAN, KCTD3, PGR, ARID5B, STUB1, ATF2, STX12, BCL9L, COBL, PRKG1, NUCKS1, CD2BP2, REPS1, ENO1, BZW2, SRRM1, CAVIN1, DOK3, MARCKSL1, SH3PXD2B, PIEZO1, REEP1, ADAM17, PMS1, RANBP9, STAM, SPATS2L, S100A9, GPSM3, NFIX, HMGN3, SAP130, CHD1, PLEKHO2, ELOVL5, FUBP3, NIPBL, SAFB, POLDIP2, PLXNA3, SNIP1, PRRT3, MYBBP1A, LARP7, PKP3, PDHA1, SEC14L2, STIP1, MBNL1, TOP2B, PRRC2B, SFN, ALG3, MUC1, PLCH1, MICAL3, VASP, RRAD, IRS2, ZNF185, TMEM192, SRP54, ZNF687, H1-4, ZSWIM8, UBXN7, TAF3, MLKL, ENSA, CUL4A, IQSEC1, TJP1, YWHAQ, TRAM1, RTN4, PTTG1, BCLAF1, TAOK2, CCNL2, DLGAP5, DHCR7, MAP3K6, ARHGEF35, RANGAP1, KAT6B, FRY, AKAP12, TMF1, DTNBP1, GOLGA2, NRIP1, TMEM131, RPS27A, ZNRF2, TESPA1, IRF6, SCAMP3, BET1L, TAGLN, NCOR1, MID1, CALML5, NCOR2, GPATCH8, MARCKS, AKAP1, STK38L, GSTP1, MAP7D1, TCF25, RBM12B, RALBP1, KRI1, PACS1, TRAFD1, GPRC5C, LMNA, PDXDC1, EBAG9, SHROOM2, PHF20L1, WDR90, TJP2, TNS3, S100A6, STARD10, DNMT1, FMNL1, CRYBG3, HSF1, HNRNPC, TUBA1B, PDCD4, IGFBP5, PCM1, PRR14, RNF19A, LIPE, CCDC88C, CXorf49, NEDD4L, MAD2L1, ISCU, SNRPF, PRCC, CLASP2, MBD1, PPP1R14A, SNRNP70, C11orf58, KIF12, SLIRP, FLNC, USO1, SMTN, FUBP1, SHC1, STAU2, ANKS1A, PNPLA2, HSP90AB1, TMEM132A, PDLIM5, SOWAHC, KIT, SLC20A2, PEAK1, SLC12A7, SMARCD2, MPG, ANK2, POSTN, WAC, TMSB4X, CDCA2, PDS5B, ARHGAP21, MAP3K20, TBC1D9B, MYB, TTLL12, ROCK2, CAMSAP3, SLC29A3, DOCK4, GIGYF2, CORO7, KAZN, KRT23, NUMB, DOCK8, SNRK, KIF1A, SHROOM1, BIN2, GAS7, GOLGB1, APIP, NOP56, NUCB2, TPPP, TRAF4, DENND2B, HS1BP3, FGD3, WDR4, NHSL2, TTC39B, IQGAP1, RSBN1, WASHC5, KDM3B, ZFPM1, HIRIP3, ACTN4, SLC7A2, ZMYND8, XIRP1, RASAL3, SF3B1, STMND1, COBLL1, RBL2, TBC1D1, OBI1, WBP11, NOSIP, TRIM3, DOP1B, PPP1R9A, FOXK2, KCTD15, NBN, MAP2K2, ELF4, ASCC3, PPP4R2, RSL1D1, ATAD2B, PAK1, MKI67, TRIM29, ENPP1, CLIP1, TACSTD2, SHROOM3, ZRANB2, NEK6, GREB1, UBA5, CTTNBP2NL, TACC2, SAMSN1, RRM2, WASHC2C, PGLS, ANKLE2, ZMYM4, ITIH2, SH2D4A, RAB7A, SCAF1, TNK1, RAI14, DLG5, PPP1R12A, PPP1R13L, CYBRD1, RASSF4, MCM2, EVI2B, CCP110, STAT5A, RPS28, PALM3, SRSF7, MYH9, ACBD3, ITPR1, NAT1, RBM15B, POF1B, NUP153, PPP1R3G, ANP32A, PAPOLA, DIP2B, ZNF219, SRSF1, GGA2, HCLS1, MVP, RPL17-C18orf32, MXRA5, PRAG1, FAM117A, EFS, CMTR1, CWC22, SPEN, PPM1H, KRT8, CT45A3, CIC, TPR, CDC25B, KRT18, NAA10, PPIG, ACACB, MTUS1, MLF1, KRT14, CHAF1B, NBEAL2, ENAH, PFKFB2, TJP3, TSC22D4, WRNIP1, TMPO, TNS1, CCDC86, UIMC1, RALGAPA1, SEC22B, TOP2A, HSH2D, PAXX, SETD2, ABLIM3, ZNF622, GMDS, CIT, VTN, DEF6, FOXA1, SLTM, LSM14A, PRKCQ, GTF2I, FLNA, HIC1, CRYAB, CAV2, ZFP36L2, LRBA, LBR, RTF1, SPATA18, AKT1S1, DSN1, HUWE1, TMEM11, ARHGAP9, SPINT2, STMN1, NAPRT, BTG1, LAMA4, LMO7, TP53BP1, HPRT1, KRT5, PRICKLE2, MED1, PLEK, NIBAN2, BICC1, MYH11, AKAP17A, ACTA1, ZNF639, BCKDHA, ARHGEF26, BAZ1B, NUCLEOLIN, BCAR1, GTPBP4, AFF4, DKC1, ABCC1, AHCYL1, XRCC1, CEP164, LUC7L3, ADRA2A, KIF23, TCF4, SSH2, LGALS1, ESRP1, MICAL2, SCRIB, ATAD2, STAG1, GPBP1L1, CAV1, MRE11, PPP1R3E, IFIH1, STOML2, SCD, CTBP2, GORASP2, CDCA8, OXR1, CALD1, FYCO1, NIBAN1, CAVIN2, PRKCD, HMGA1, SH3PXD2A, CNOT12, MVB12B, AHNAK2, EDC3, RABEP1, SYAP1, MSTO1, PLEKHS1, RALGAPA2, TOB1, CABLES1, IL6ST, GNL3L, APOB, TRIM22, ACIN1, VCPIP1, MAP4K4, CYLD, ARHGAP6, STAMBP, MYL12A, ARHGAP32, SEC16A, H1-5, PGM5, CDK16, PHF8, EGFR, MAST4, PTBP1, EIF4B, STAT3, MAP1A, CNKSR1, F11R, REM2, DAPP1, ZDHHC5, KSR1, NFIA, SYTL3, KLC2, FARP1, RAF1, ESF1, TRA2A, PRKACB, NASP, DOCK9, YWHAZ, CLASRP, AFAP1L2, TCF20, SQOR, CNTNAP4, PAICS, CENPF, JCAD, PYGO2, NPDC1, SORBS3, SYTL4, TBCE, PALMD, PHKA1, PCYT1A, LRCH1, EFHD1, ARFGEF2, PLEKHA3, PRR15, PTS, PNN, STAP2, TMEM115, MFGE8, MPRIP, FOXM1, CLMN, LMNB1, WWP1, LRRFIP1, TCEA3, DPYSL2, KIAA1671, DSG2, BLVRA, CDK18, SNX9, CHTF18, SRFBP1, PLCB3, BCLAF3, TMEM87A, SCCPDH, TMEM245, MYLK, KRT19, ANK1, MEIS1, NOVA1, ESRP2, COG5, ZNF703, ADD1, NRIP2, FAM184B, DOCK2, BCL11B, DEPTOR, LRCH4, CDK17, TRIO, PRKCB, LAD1, CDC42EP1, AP1M1, FAM114A1, TRIM47, SHANK2, DENR, ALDOC, RB1, TRARG1, MAP2K4, TRIP11, LMOD1, CDAN1, ARHGAP29, TAGLN2, RAD50, INTS12, C16orf86, IRAG2, SLC12A2, SCFD1, ETS1, FAM169A, ABRAXAS1, PALLD, LRRC47, PHF14, PDLIM4, TALDO1, NFIB, MGMT, SYTL2, DDX21, KIAA1614, DNPH1, YWHAH, HSPA12B, PHC1, EEF2, NCOA2, PHF2, CPNE1, DERL1, RANBP2, DACT3, TSC22D3, NTHL1, YAP1, SUPT16H, STAC2, PRAM1, SPAG7, GAPDH, WNK1, RBM14, NADK2, CHD7, CDK1, ARHGEF7, IRX2, MAPK8IP3, C11orf96, POU2F1, TLE3, TBC1D9, GAB2, RGL2, RBBP6, MORC2, ZNF462, JPH1, NPEPPS, SYTL5, STAT1, OPTN, ARHGEF18, TBC1D10C, CASC3, DENND1C, EVL, BEND3, EVI5L, SPTAN1, CCDC6, DNM1, CBX8, ATRX, RREB1, ARFGEF1, DOCK7, BICDL2, CEP350, TANK, ARHGEF5, SP110, GTSE1, DNAJC1, CAPG, SORT1, NT5C, PHB2, H1-3, SMARCA5, ITGB4, ADAR, FMNL2, LARP4B, CARTPT, IQGAP3, WASHC2A, NCK1, SSH1, DCP1B, ANKRD17, LAMTOR1, AFDN, FOXO3, TLK2, PATL1, PLEKHA4, DUSP16, CAPZB, OTUD4, HDAC1, TOM1, WWP2, MTUS2, KRT6A, KIAA1217, SECISBP2L, FAH, NDRG2, ABLIM1, SERBP1, TEX2, GRB14, LCP1, RTN1, MSX2, GOLGA4, CRACDL, MTCL1, DVL3, DENND4C, PPL, ORC2, BAZ2A, RILPL1, HNRNPA3, ARHGAP35, RIPOR2, H1-10, FNBP1L, KPNA4, EPB41L3, PPP1R3D, SACK1H, WDR43, CHMP2A, EEA1, MTA1, TFDP1, NAB2, DAP, USF2, CNOT3, KRT15, CHD4, CCDC8, LRP2, DCLK1, ARHGAP30, SPTB, PKP4, KDM3A, AGFG1, CCT2, PITPNM1, SURF6, TPRG1, EPB41, RECQL5, PPP1R2, COIL, AP3B1, GSTA2, KANK2, PTPN13, FRMD4A, TFAP2B, BIRC2, PHF6, COASY, NANS, LMCD1, HAT1, PRKAA2, EPPK1, SRSF2, PPP4R4, PLEKHA6, WWC3, CCDC43, PPP1R12B, VWA7, ARHGEF6, STK24, SLC35H1, JUND, ERC1, RERE, C1orf116, STAT4, PHKA2, LARP4, PFKFB3, KIF15, CD5, VASH1, RB1CC1, SLAIN2, EEF1B2, PTPRA, PARD3, MLLT1, MIA2, MT1X, SEPTIN1, FDX1, ANXA2, ELOA, UBASH3B, ZC3H13, HNRNPA2B1, STK10, SACK1G, TBC1D23, PXN, SYNM, BRWD1, HEXIM2, TP53BP2, EML4, NCAPD3, PTK2B, ZNF22, BUD13, PIGR, PICALM, PRRC2A, PLS3, PHIP, ZNF608, C1orf226, TCEAL3, CDS2, CDK11A, EDC4, PPP1R7, PPP1R1B, RPS6KA5, MARF1, WDR20, RAD18, CLINT1, PRKDC, UBE2O, PTPN12, LTBP2, PTGES3, PKN2, AFAP1, NEBL, SYNRG, PDLIM3, INPP5J, CHP1, NOS1AP, RASIP1, KIF11, CARD9, DDX17, GRB7, MAVS, LEO1, ELL2, RHBDF1, MCM6, ZC3H18, C2CD4D, NPM1, KANK4, RFC1, MYO5B, ELF1, CEP170, TBC1D30, HBD, ARFGAP2, TES, CARHSP1, HOOK2, RBM15, PTMS, RASGRP2, RBBP8, ATXN1, KMT2A, SIN3A, PARVA, PRKG2, EIF3H, TANC1, MICALL1, SSH3, TBC1D17, ABCC5, FOSL2, FAM110A, SOX9, IKZF2, ST8SIA3, EPB41L2, RXRA, ATG2A, TMEM238, PPP2R5D, SIPA1L1, UBE2L6, SACK1E, FKBP4, NOC2L, MTDH, ZRSR2, INF2, PPFIA1, IQGAP2, YWHAB, EPB41L1, CMTM4, CSDC2, HOXB6, MAP1S, FNDC1, HLA-A, NCAPH, SGSM3, ZNF609, FGF13, TMEM230, DAB2IP, CSNK1E, CKMT1A, NUP88, EIF4EBP2, SRSF8, LRATD2, RECQL4, MAP7, HBA1, USF1, SYBU, SSR3, CLASP1, TMEM45A, GAB1, KIF13B, NBEA, CD74, ANK3, SQSTM1, MECP2, CCDC88A, WDR47, HDGFL2, ARHGEF16, RUNDC1, GPRC5A, PDE4D, TPPP3, CTDSPL2, PIKFYVE, ADD2, CAP2, PLCL1, KIF20A, OSBPL10, CARMIL1, PDLIM7, PARD6B, WASL, TET2, ANLN, BRD4, RGS14, SPAG9, CHLSN, USP47, TPD52, KIF26B, NOP58, SFMBT1, MAP9, ARHGAP12, CCNL1, YWHAG, TPD52L1, RIC8A, SEPTIN9, UNC13B, PLEKHA7, LIMA1, KTN1, RBL1, TACC1, ATXN2L, PTPN22, CDK12, NHERF1, AIF1L, DNAJC8, UTRN, ALDH3A2, FASN, PHACTR4, RTKN, LIMCH1, NOPCHAP1, RETREG3, TCOF1, NUCB1, LEMD2, CLIC6, PARN, TRPS1, PEA15, C11orf52, HNRNPK, VAV3, BCL2L11, VIM, CDC42EP4, ARFGEF3, TMC4, TAB2, PEPD, TC2N, ZNF521, U2SURP, SRSF11, CGN, NEK3, ACTN1, NCAPG, YTHDC1, DDX23, TWF1, RHBDF2, WDR75, MAPK1, ZNF318, AP3B2, SRRM2, NFIC, DIP2C, C6orf141, PHC3, GRIPAP1, SH3GLB2, AKAP13, HJURP, TNIK, BAD, EPS15L1, POLD3, CAMK1, UGDH, BCL11A, RAVER1, CANX, ARHGAP31, PDCL, MATR3, MOCS2, HP1BP3, PDS5A, AKAP5, TAOK1, SMC5, MSH6, DICER1, PHLDB1, RHPN2, RBM26, WIPF2, MARK2, PTK2, VPS13D, PITPNM3, MYEF2, LSP1, SIK3, UBR5, LNX1, RRAGC, LRP1, TPM1, PHF3, LRRC1, JUP, MLF2, PIMREG, EPS8L2, HSPB1, MAPT, SPP1, MAP2, OAS2, ACBD5, LILRB5, DLGAP1, APBB2, CEP170B, PKP1, PPP1R9B, SRSF9, CENPC, TLN1, LPIN2, RAB3IL1, PAK4, AHNAK, PTPN2, SET, DNAJB6, OPLAH, PAK2, RRP36, PRR15L, COPA, PLEKHG6, RSF1, SLU7, TRIM2, CTNND1, S100A16, FEZ2, AAAS, ARFIP1, KLHDC7A, PRC1, UHRF1, CDK9, GMIP, PRKAA1, PCDH7, SKP1, CDR2L, MINK1, TNS2, METTL14, IRAG1, SORBS2, HTATSF1, KAT7, AMOTL1, EPN1, EPN3, ATG16L1, ABL2, ZNF217, RACGAP1, MTMR14, FAM234A, MELK, ST13, CSNK2A2, CD44, ZMYND11, STK4, DMD, VCL, IREB2, TASOR, MLPH, TP53I11, BNIPL, ILDR2, HMGN1, SLK, ANKRD54, CLTC, SRCIN1, POLR2A, PPM1J, GPSM1, SPEG, HBG1, YOD1, STK39, HBB, VPS13C, CHAMP1, CAMK2G, ADGRG1, LIG1, SETDB1, SAFB2, MOB1B, WASF2, CCDC80, CLDN3, DSP, SNX2, ARAP1, FHIP2B, PUF60, SEMA4B, CD2AP, TBC1D4, UFD1, RAP1GAP, MASTL, DBF4, SYNPO2, SH3KBP1, PRKAG2, SUB1, WEE1, EIF2B5, PDLIM2, PTBP2, CARD14, MYH14, ZNF704, HMGCS1
Column: NIHMS778057-supplement-supp_table16.xlsx-RemMap_kinase-psite-phosphosite_gene
Caption: one of the most highly connected kinases in this study (Extended Data Fig. 8b, **Supplementary Table 16**)

Genes (125): XRCC5, XRCC1, SMAD3, ATM, NOTCH3, AKT1, MAPK1, PTGS2, TGM2, COL6A1, ERBB2, HSPA1A, MAPK14, LCK, ANLN, MAPK9, EIF4EBP1, SERPINE1, AR, BAX, PRKAA1, FOXO3, XBP1, ESR1, CAV1, SYK, CASP7, PARK7, YBX1, RPS6KB1, CDH1, BCL2, STK11, SMAD4, KDR, PECAM1, PEA15, BID, PRKCA, MYC, DVL3, CASP8, CCNB1, STAT5A, YWHAE, BCL2L1, IGF1R, STMN1, EEF2, RAD51, BECN1, CHEK2, PDCD4, TP53, ERCC1, KIT, PCNA, MET, SRC, GSK3A, AKT2, CTNNA1, CDH3, BIRC2, RB1, MTOR, PTEN, CCND1, IGFBP2, CDKN1A, PRDX1, RAB25, DIABLO, CTNNB1, PTCH1, RBM3, ANXA1, PGR, CHEK1, TSC2, INPP4B, SETD2, ITGA2, BCL2L11, VASP, BRAF, YAP1, CDK1, ACACA, PARP1, SNAI2, CDH2, SCD, MSH2, ERRFI1, ERBB3, EIF4E, RPS6, GSK3B, IRS1, XIAP, NF2, CDKN1B, CLDN7, GAB2, KRAS, NOTCH1, PXN, RAD50, EEF2K, GATA3, PIK3CA, TP53BP1, MRE11, MAP2K1, MAPT, BAK1, RAF1, NCOA3, SMAD1, FN1, EGFR, CASP9, ARID1A, CCNE1
Column: NIHMS778057-supplement-supp_table6.xlsx-RPPA_-comparison-RNA_expression_vs_RPPA
Caption: and GATA3 and three clinical biomarkers (ER, PGR, and ERBB2) was conducted (Fig. 1c, **Supplementary Table 6**)

Genes (118): ATM, GATA3, DVL3, SCD, PGR, NOTCH3, SMAD1, FOXO3, RPS6, PRDX1, KRAS, BCL2, EIF4EBP1, MAPK9, MET, CAV1, TP53, MAPK14, XIAP, ERBB3, PARP1, YAP1, SETD2, CTNNB1, COL6A1, BRAF, BCL2L11, SYK, XRCC1, IRS1, CHEK2, NCOA3, MAPT, PCNA, AKT1, PIK3CA, AR, VASP, ITGA2, CASP7, RB1, IGF1R, GAB2, BECN1, ESR1, RAF1, STAT5A, EEF2, ERBB2, RAD51, CCNB1, EGFR, ACACA, PEA15, PRKCA, YBX1, IGFBP2, EIF4E, NOTCH1, KIT, ERRFI1, GSK3B, PECAM1, RAD50, RBM3, XRCC5, NF2, CASP8, DIABLO, CDKN1B, SMAD4, YWHAE, INPP4B, CASP9, MSH2, SRC, RPS6KB1, CDH1, STMN1, KDR, TP53BP1, CDK1, PXN, LCK, BID, BAK1, CDKN1A, CCND1, BCL2L1, ANXA1, MYC, CCNE1, ANLN, SMAD3, TSC2, RAB25, SERPINE1, CTNNA1, STK11, PDCD4, BIRC2, MAPK1, ERCC1, CLDN7, AKT2, PRKAA1, CHEK1, FN1, TGM2, MRE11, PTEN, MTOR, PARK7, ARID1A, BAX, GSK3A, MAP2K1, CDH3
Column: NIHMS778057-supplement-supp_table6.xlsx-RPPA_-comparison-MS_MS_Proteomics_vs_RPPA; NIHMS778057-supplement-supp_table7.xlsx-proteomics-GENE
Caption: and GATA3 and three clinical biomarkers (ER, PGR, and ERBB2) was conducted (Fig. 1c, **Supplementary Table 6**)

Genes (15): MAPK8, RPS6KA1, STAT3, RB1, EIF4EBP1, MAPK1, MAPK14, RPS6, PDPK1, JUN, SRC, AKT1, ACACA, ERBB2, MTOR
Column: NIHMS778057-supplement-supp_table6.xlsx-RPPA_-comparison-MS_MS_Phosphoproteomics_vs_RPPA
Caption: and GATA3 and three clinical biomarkers (ER, PGR, and ERBB2) was conducted (Fig. 1c, **Supplementary Table 6**)

Genes (435): SMOC1, ITIH3, OLFM4, GSTM1, FLRT1, AKR7A3, IL6ST, MMP8, SULT2B1, CABYR, ABCB1, C19orf33, OAS2, GATA3, TNFRSF11B, GPRC5A, SNPH, DCLK1, HLA-DRB5, KCNK15, TPSB2, NOS1AP, HAPLN3, SKAP1, CA3, HHIPL2, SYTL4, DCHS2, SERPINB5, CD36, PKIB, AGT, LYZ, HSH2D, AIF1L, STARD10, CXCL14, ACADSB, AOX1, CFAP45, TRIM31, GLYATL2, PHF21B, LGALS4, CD209, ZG16B, CRIP1, MPO, CTSG, MT1M, FST, SLC4A11, MMP3, NCCRP1, SCUBE2, GATA2, VCAN, CYBRD1, ANXA9, ZAP70, HTRA1, HSPB6, SYBU, CRAT, CALML5, SCN2A, TMEM132C, GALNT7, CHAD, C1orf226, DNASE1L3, CROT, DSC2, TFF3, GAL3ST2, ADAMTS18, TF, CALB2, CPA3, ATP8B3, CXCL10, TFF1, DSC3, CEACAM5, PADI2, KCTD14, OAS1, AKR1E2, CCDC39, SERPINA5, SFRP4, APOA1, ITGA7, HIF3A, SPON1, DPT, COBL, TRIM29, S100A16, PPP1R14C, IRF7, FGF2, CD2, PM20D2, REEP6, CD8A, LYVE1, FHL5, CCDC148, GBP3, MMP11, LRG1, MYLK3, SAA1, PLIN1, SSC5D, RBP4, LRRC15, PI16, SCUBE1, AGR2, GBP1, ABCC8, GZMA, SERPINA3, CPNE9, FMOD, CLSTN2, TPSAB1, PAX3, TPRG1, H1-3, CLCA2, CKM, FCN1, AIM2, CFD, PPP1R14A, ITGA8, CRYAB, RNFT2, HAPLN1, SCN3A, RAB27B, AEBP1, DCPH1, CD38, ABCA6, DIRAS1, MMP7, CES1, MMRN1, KRT6B, SERPINI1, PRODH, BLK, GALNT14, S100A2, RNF150, GPX3, RIC3, AMBP, IGSF1, CNTN4, SERPINF2, PODN, CAVIN2, ALDH1A2, FOLR2, GFRA1, FGFR2, LCN2, PSAT1, ARL11, IDO1, RGS22, AKR1B10, GBP4, COL5A2, MLPH, ICOS, MFAP5, ELN, CAPS2, HSPB1, RARRES1, CATSPERB, C1QTNF3, ANXA8, SCN11A, CHGB, MT1A, CA8, BRSK1, AR, KRT15, PBK, MT1H, PRKG2, HSPB8, HOXB9, SOD3, TMEM35A, KRT6A, S100A9, PRELP, COL3A1, IFNG, ABLIM3, FAP, MUCL1, HPN, VWDE, ESR1, MT1X, MYO3A, NIBAN3, GSTM5, MYOCD, TINAGL1, JCHAIN, HES2, ZCCHC12, EGFL6, C10orf90, CMYA5, TSPAN1, CCL14, IRX1, COL4A6, CNN1, S100B, GRAP2, MUC1, AKR1C2, CBS, OMD, FGD3, SEC14L2, GLYATL1, TPPP, GSTM2, HLA-F, SACK1B, TNIP3, ALOX15B, UGT8, RARRES2, METRN, GDAP1, IL4I1, CRACR2A, ASPN, CA12, PGR, SCGB1D2, LBP, ANXA3, TP63, COL11A1, SERPINA1, CCL5, SULF1, COMP, LUM, SAA2, ABAT, LAMC2, SH2D1A, PTGES, THBS2, DCX, COL5A1, VWA3A, HP, SCN5A, PRR15, SLC16A1, CA2, ZNF703, IFI44L, GREB1, SLC27A2, PPP4R4, PTX3, PGM5, CES3, FGFR4, GAMT, ANGPTL1, LGR5, S100A1, MMP16, SLC34A2, LRRC17, TTC39A, OGN, IFI44, PLAAT1, GDF10, SLC7A5, CCDC150, CDK15, WFDC2, RASGRF1, GFAP, TSPOAP1, DACH1, GAL3ST1, FOXA3, MGAT5B, CAPN6, KERA, RMND1, ALOXE3, KRT16, AFF3, TP73, STC2, MFAP4, ASPA, ADH1C, APOD, NEFM, CPXM1, FBP1, SLPI, RDH10, C2CD4C, PADI3, SCN8A, PROM1, DZIP1, HBB, IKZF3, GRIK3, COL1A1, SEC14L5, DNAJC12, IFIT3, BRSK2, CSAD, GREM1, FAT2, NAT1, NPAS3, TNFSF10, OTOF, SFRP2, ABI3BP, SFRP1, PPP1R1A, GABRE, ENPP1, BAIAP3, PLA2G2A, SCN4A, MAPT, CBX2, C7, CFAP54, SDR16C5, GFRA2, CKMT1B, KRT14, FHL1, GBP5, IKZF1, AKR1C1, KRT80, TCL1A, AGR3, GJA1, FGFR3, S100P, COX6C, LAMB3, THSD4, GRID1, PNMT, ALCAM, PTGDS, SPEG, HLA-DQA1, SOX10, IFIT1, MID1, ORM1, CAMP, KRT17, THBS4, AKR1C3, CAPN13, COL4A3, KRT5, MRC1, FABP4, HUS1B, CDKN2A, TENT5C, KRT23, ATRNL1, BCAS1, CR2, CILP, CMBL, PHYHD1, UBE2C, ISG15, GPD1, ATP8A2, SP6, ITGBL1, ZNF552, DNAAF11, S100A8, CRIP3, BSN, GREM2, CKMT2, SH3BGRL, ADH1B, PKP1, SYNM, ZNF98, STAT1, PDZK1, MT1G, HMGCLL1, ALDH1L1, IRF4, HTRA3, ITIH4, KIF19, ELOVL5
Column: NIHMS778057-supplement-supp_table17.xlsx-JRFnetwork-Gene_ID
Caption: These latter patterns appeared specific to the proteome-level data (Extended Data Fig. 8 c–f, **Supplementary Table 17**)

Genes (424): ANXA8, L1TD1, GALNT6, CD36, FABP4, INA, SEC14L2, HTRA1, BLK, S100A9, SEC14L5, FCN1, ENPP1, SYBU, MUC5B, AGR3, MLPH, KRT14, ITGA7, LRRC15, GAL3ST2, HOXD10, IKZF3, IFI44L, CILP, CMYA5, CD8A, CENPV, CAVIN2, SCUBE2, FGFR4, PACSIN1, OGN, CLIC6, MUC1, KRT6A, S100A14, HGD, SLC27A2, GBP3, ANKK1, TNIP3, HTRA3, SULF1, GSTM3, MMP9, TCL1A, AHNAK2, PODN, CYP4X1, C1QTNF3, GALNT7, SMOC1, COL5A1, LGR5, ABAT, KRT17, GSTM5, LAMB3, SOX11, MYH11, C7, GATA3, BRSK2, PRODH, ICOS, CD209, DNASE1L3, CPNE7, SFRP4, GLYATL1, SERPINE2, MMP8, SERPINF2, HLA-DQA1, FBP1, ZNF492, DNAAF11, PAX3, FHL5, AKR1C2, VWA3A, IFIT1, S100P, KRT16, LTF, CRYAB, STAG3, GSTA1, PTX3, MT1G, FLRT1, RABEP1, CCDC158, EPPK1, EGFL6, LCN2, GSTP1, GDAP1, PROM1, ATP8A2, CRIP1, TFF1, SPTA1, GFAP, IQSEC3, CROT, ABI3BP, CPB1, SERPINB5, GZMH, TPSB2, CCDC150, ACOT4, CCDC39, DCHS2, IRF7, CES1, LUM, MT1H, KRT6B, SKAP1, GBP4, SFRP2, AIM2, SSC5D, PHYHD1, FGFR3, ALB, NOS1AP, PGM5, CRAT, BAIAP3, KERA, LRP2, BPI, KRT15, EGFR, SNPH, ITGA8, COL4A5, JCHAIN, DNAJC12, PI16, FOLR2, SERPINA3, LAD1, CPA3, ALOX15B, OAS1, CKB, MX1, HP, COL1A1, ZAP70, DSC2, HHIPL2, COXFA4L3, CLGN, AGR2, PADI3, PTGDS, CNTN4, GALNT14, CAPN6, SCUBE1, DCX, CR2, MRC1, AKR1B10, ALCAM, IKZF1, PM20D2, HSPB6, S100A8, SRCIN1, POF1B, CCL14, GRAP2, PGR, DNAJC6, CAMP, IGFBP2, DNMT3B, TINAGL1, CNN1, RNFT2, ITIH4, SLC34A2, SORD, GABRE, C10orf90, VSNL1, CKMT2, ESR1, DCLK1, TF, PDZK1, ZNF98, VCAN, THBS4, ADH1B, ERBB4, ADH1C, HIF3A, PPP4R4, MAP2, ISG15, CRISPLD1, GBP1, ALDH1A2, TMEM35A, ALDH1L1, SERPINA1, F13A1, AR, ZNF552, TRIM31, SCN8A, DZIP1, APOD, THBS2, DHRS2, ACADSB, ITGB4, GBP5, SERPINA5, MT1X, TPSAB1, JAKMIP1, AKR7A3, CATSPERB, HLA-F, NEFM, PAPSS2, GZMA, CMBL, HSPB1, ALDH1A1, SCN3A, ABCA6, CABYR, LYZ, IDO1, OLFM4, CXCL10, ANXA9, LAMA3, KYNU, FGFR2, MMRN1, COL11A1, ABCB1, GFRA1, PLAT, FBN2, IGF2BP2, ASPN, AEBP1, AMBP, SACK1B, MMP10, MFAP4, NOSTRIN, DPT, MT1A, ATRNL1, TFF3, KIF19, KLHDC7A, TPRG1, OAS2, MAOA, COL12A1, RARRES2, SOD3, COL28A1, COL4A3, GPD1, SPON1, MMP11, CA12, PADI2, ASXL3, IL4I1, LDHB, GAMT, MYO3A, CA3, FHL1, FAP, PSAT1, SYTL4, KRT80, ORM1, HAPLN3, FAM184B, SORBS2, FAT2, COL5A2, PRR15, S100A2, AGT, OMD, SCN4A, MMP16, IL6ST, FCHO1, GREB1, CFAP45, CPXM1, ABCA12, DCPH1, KRT23, SYNM, CD109, LBP, NHERF1, SELENBP1, COL14A1, COMP, PDIA2, GSTM2, IRX1, STARD10, NAT1, RGN, NTN4, IFNG, CKMT1A, LAMC3, AZGP1, PPP1R1A, H1-2, CHAD, STAB2, SLC12A1, GLYATL2, MT1E, STAT1, FOXA3, IRF4, GPT, PBK, SYTL2, H1-3, MYLK3, TRIM29, COL6A6, GATA2, GGT1, ITGBL1, INPP4B, XDH, TNN, SCN2A, PLIN1, GLS2, KRT7, MAK, AOX1, PRELP, COX6C, DLEC1, HBB, SCN5A, PHGDH, MAPT, AFF3, PLIN4, ZNF703, ABCC8, TRIP13, AS3MT, PREX1, UBE2C, MUC16, SAA1, CEP126, SLITRK5, FST, TRPM8, LAMC2, SH2D1A, ACSS3, KRT5, MPO, BRSK1, BCAS1, FASN, APOA1, PKP1, RBP4, DSC3, SFRP1, AKR1C1, CFD, SOX10, STC2, IFIT3, CLCA2, MYOCD, SYT13, CEACAM5, CELSR1, CCDC148, GPX3, MMP3, CCL5, COL3A1, THSD4, TSPOAP1, IFI44, WLS, GREM1, AKR1C3, CD38, GLI1, CTSG, CD2, RP1, DRC7, LYVE1, IRX2
Column: NIHMS778057-supplement-supp_table17.xlsx-JRFnetwork-Gene_ID_1
Caption: These latter patterns appeared specific to the proteome-level data (Extended Data Fig. 8 c–f, **Supplementary Table 17**)

Paper: PMC5102256 (part 1 of 2)
